Gene lists read by software from the paper's tables and supplementary files (Rummagene). Names were converted to human gene symbols, whatever the organism studied; row order is not kept.

Genes (44): ADO, AFG2B, AHR, AK5, AUTS2, BAHCC1, CCDC97, CCT2, COL4A4, CPS1, CUBN, CWC27, CYP2A7, EDEM3, FAT1, FBXL20, FOXD2, FUT1, GPD2, ICA1L, KCNK5, LRMDA, MLLT10, MSTO1, MYL3, NAV3, NMU, NUMA1, NYAP2, OAF, PRKCI, PRRC2C, SBF2, SHROOM3, SNX17, SPHKAP, TRIB1, TYRO3, USP3, VEGFA, WDR81, ZBTB10, ZBTB46, ZFP36L1
Column: 20190927_r2_supplementary_material_clean_ddz243.docx-0-Nearest_Gene
Caption: individuals of European ancestry and with ACR available are presented in Table 1 and **Supplementary Material, Fig. S1**  Click here for additional data file

Genes (33): ADO, AFG2B, AHR, AK5, AUTS2, BAHCC1, CCDC97, CCT2, COL4A4, CPS1, CWC27, FAT1, FOXD2, FUT1, ICA1L, KCNK5, LRMDA, MLLT10, MYL3, NAV3, NMU, NUMA1, OAF, PRRC2C, SBF2, SHROOM3, SNX17, TYRO3, USP3, VEGFA, ZBTB10, ZBTB46, ZFP36L1
Column: 20190927_r2_supplementary_material_clean_ddz243.docx-1-Unnamed_0
Caption: individuals of European ancestry and with ACR available are presented in Table 1 and **Supplementary Material, Fig. S1**  Click here for additional data file

Genes (46): ADO, AFG2B, AHR, AK5, ARL15, AUTS2, BAHCC1, CCDC97, CCT2, COL4A4, CPS1, CUBN, CWC27, CYP26A1, CYP2A7, EDEM3, FAT1, FBXL20, FOXD2, FUT1, GPD2, ICA1L, KCNK5, LRMDA, MLLT10, MYL3, NAV3, NMU, NR3C2, NUMA1, NYAP2, OAF, PRKCI, PRRC2C, SBF2, SHROOM3, SNX17, SPHKAP, TRIB1, TYRO3, USP3, VEGFA, WDR81, ZBTB10, ZBTB46, ZFP36L1
Column: 20190927_r2_supplementary_material_clean_ddz243.docx-2-Unnamed_0
Caption: individuals of European ancestry and with ACR available are presented in Table 1 and **Supplementary Material, Fig. S1**  Click here for additional data file

Genes (14): AFG2B, AHR, ARL15, CCDC97, CPS1, CYP26A1, ICA1L, KCNK5, SHROOM3, SNX17, TRIB1, VEGFA, ZBTB10, ZFP36L1
Column: 20190927_r2_supplementary_material_clean_ddz243.docx-4-Nearest_Gene
Caption: individuals of European ancestry and with ACR available are presented in Table 1 and **Supplementary Material, Fig. S1**  Click here for additional data file

Genes (6): ARL15, CPS1, CYP26A1, ICA1L, KCNK5, SNX17
Column: 20190927_r2_supplementary_material_clean_ddz243.docx-5-Unnamed_0
Caption: individuals of European ancestry and with ACR available are presented in Table 1 and **Supplementary Material, Fig. S1**  Click here for additional data file

Genes (46): ADO, AFG2B, AHR, AK5, AUTS2, BAHCC1, CCDC97, CCT2, COL4A4, CPS1, CUBN, CWC27, CYP2A7, EDEM3, FAT1, FBXL20, FOXD2, FUT1, GPD2, HS6ST1, ICA1L, KCNK5, LRMDA, MLLT10, MSTO1, MYL3, NAV3, NMU, NUMA1, NYAP2, OAF, PRKCI, PRRC2C, RAB38, SBF2, SHROOM3, SNX17, SPHKAP, TRIB1, TYRO3, USP3, VEGFA, WDR81, ZBTB10, ZBTB46, ZFP36L1
Column: 20190927_r2_supplementary_material_clean_ddz243.docx-9-Locus
Caption: individuals of European ancestry and with ACR available are presented in Table 1 and **Supplementary Material, Fig. S1**  Click here for additional data file

Paper: PMC7246045
